Gene lists read by software from the paper's tables and supplementary files (Rummagene). Names were converted to human gene symbols, whatever the organism studied; row order is not kept.

Genes (9): APOB, HSD17B13, PNPLA2, GCGR, PNPLA3, TM6SF2, RB1CC1, GCKR, SREBF2
Column: db250209_supp.pdf-0-Unnamed_1

Paper: PMC12451087
